Source: Rummagene, which extracts columns of genes from supplementary tables. Genes are given as human symbols even where the study used another organism, and not in the table's order.

Genes (17): AOAH, ART5, BIRC2, BRF1, CAMK1G, CNGB3, DISC1, EPHB1, GABRR2, LPL, LTBP1, MFF, NEDD1, NMS, POP1, SFTPD, SPMIP3
Column: 1753-6561-3-S7-S47.nxml--Gene_symbol
Caption: nonlinear CCA on the whole dataset, obtaining the 25 SNP variables given in Table **1**  Selected SNPs with associating loadingsCAMK1GDISC1C1orf100LTBP1NMSMFFEPHB1GABRR2AOAHLPLCNGB3POP1SFTPDART5BIRC2NEDD1BRF1(near CETP)LOC646610SLC24a3

Paper: PMC2795946
